Paper: PMC11004131
Source: Rummagene, which extracts columns of genes from supplementary tables. Genes are given as human symbols even where the study used another organism, and not in the table's order.

Column: 41408_2024_1031_MOESM1_ESM.docx-0-Gene_name
Genes (26): ASXL1 ATRX BCOR BCORL1 BRAF CALR CBL CBLB CBLC CDKN2A CEBPA CSF3R CUX1 DNMT3A ETV6 EZH2 FBXW7 FLT3 GATA1 GATA2 GNAS HRAS IDH1 IDH2 IKZF1 JAK2

Column: 41408_2024_1031_MOESM1_ESM.docx-0-Gene_name_1
Genes (27): JAK3 KDM6A KIT KMT2A KRAS MPL MYD88 NOTCH1 NPM1 NRAS PDGFRA PHF6 PTEN PTPN11 RAD21 RUNX1 SETBP1 SF3B1 SMC1A SMC3 SRSF2 STAG2 TET2 TP53 U2AF1 WT1 ZRSR2

Column: 41408_2024_1031_MOESM1_ESM.docx-4-Genes; 41408_2024_1031_MOESM1_ESM.docx-5-Genes; 41408_2024_1031_MOESM1_ESM.docx-6-Genes
Genes (33): ASXL1 BCOR BCORL1 CBL CUX1 DNMT3A ETV6 EZH2 GATA2 GNAS IDH1 IDH2 IKZF1 JAK2 KIT KMT2A KRAS NRAS PHF6 PTPN11 RAD21 RUNX1 SETBP1 SF3B1 SMC1A SMC3 SRSF2 STAG2 TET2 TP53 U2AF1 WT1 ZRSR2
